Source: Rummagene, which extracts columns of genes from supplementary tables. Genes are given as human symbols even where the study used another organism, and not in the table's order.

Genes (11): ATP5PF, F10, F11, F12, F2, F3, F5, F7, F8, F9, MAMLD1
Column: CIN2021-3972772.nxml--Process
Caption: program processing, the convergence of the limit super matrix is obtained as shown in **Table 16**  Limit hypermatrixC11C12C13C21C22C23C24C31C32C33C34C41C42C43

Genes (8): CD82, CDK5RAP1, CKLF, NUCLEOLIN, POLR3F, POLR3G, SUPT20H, TBL1XR1
Column: CIN2021-3972772.nxml--Unnamed_0
Caption: program processing, the convergence of the limit super matrix is obtained as shown in **Table 16**  Limit hypermatrixC11C12C13C21C22C23C24C31C32C33C34C41C42C43

Paper: PMC8560273
